Source: Rummagene, which extracts columns of genes from supplementary tables. Genes are given as human symbols even where the study used another organism, and not in the table's order.

Genes (573): RGS1, SLITRK4, SLAMF8, ARHGAP9, P2RY2, RAB27A, IL36G, LGALS12, MFHAS1, ADAM23, NEDD4L, AKR1B10, SAMD9L, ATP13A5, TLN2, TG, KANK4, ALDH1L1, C1orf115, IL20RA, THRSP, TEX101, KRT77, PLAUR, SLAMF7, SELPLG, KCNJ15, DCANP1, SAMSN1, DIAPH3, MEGF10, AMD1, CA6, FPR3, FGFBP2, ECT2, KLHDC7B, TRIM2, SLC28A3, FAM111B, S100A7, BIRC5, SNCA, TTC39A, IL18RAP, CHEK1, CD1E, PIP, NDC1, COXFA4L3, SPRR3, BTNL9, ZC3H12A, UBE2C, FMO5, ADAM10, CD2, MS4A14, DEFB4A, CENPW, ZBED2, PARP9, PCDH7, CENPF, ADAMDEC1, PER1, LRP8, CES1, MMP1, PCLAF, MPZL2, IQGAP3, TMEM45B, GNLY, SLC60A1, CFTR, MYO1B, TGM1, DLGAP5, HSD11B1, XCL1, PGF, HAO2, KYNU, KLK10, SGCG, JAK3, KIF4A, RHPN2, FABP4, NOD2, SCO2, ADAP2, CHI3L2, SLC13A2, GYG2, ENPP5, ZNF471, MYOC, CALHM6, KIF14, LCK, POLR3G, CD3D, SNX20, TMEM132C, GPR15LG, FHL1, CDCA5, HIF3A, SH2D5, BTC, PTPRC, CDK1, PLCB4, GK, GALNT15, CLIC5, TMEM139, IL7R, THBD, STK17B, UGT1A1, MGST1, CORO2B, C9orf152, SERPINB4, SERHL2, HBEGF, GZMA, BLM, PSORS1C2, NAPG, CDC20, PLXDC1, LILRB2, LEP, CTLA4, TPX2, STUM, CST7, MRAP, KLRB1, OASL, KLRK1, IFI44, HRCT1, TMC4, CPEB2, ATP6V1B1, UGT1A6, TAGAP, SCIN, S100A7A, PLEKHB1, FGF1, CORO1A, SERPINA1, STK32A, KLB, TRARG1, PNPLA3, RORC, NSUN7, APOBEC3B, GPR183, SORBS2, LYN, PRR4, PM20D1, FCMR, ASF1B, CNKSR2, FAXDC2, FRZB, FPR1, CCL2, ENTREP1, XCL2, SOCS3, RASGRP1, CCL13, CLDN8, CCL5, HSPB6, MAPT, RBP4, RAD51AP1, ICOS, PLAGL2, PRDM1, CXCL10, MELK, SCN7A, DNASE1L3, CD28, PRR15L, NUSAP1, TRAT1, CCL8, SAMD9, ERBB4, ITK, GCHFR, CH25H, CDCA2, IL27RA, CXCL2, ZBTB16, ADIPOQ, FADS2, MYH11, GPRIN1, RELB, UBE3C, PPARGC1A, LGR5, SMOX, HMGCS2, RNF144B, BMAL2, TMPRSS4, CENPN, OAS3, RNF150, BCL2A1, DUOXA1, FGFBP1, PIK3R5, ARFGEF3, MYRIP, ITGAX, PRR11, CYTIP, CXorf65, COL6A6, CLEC10A, CNFN, RLIG1, LTB, SELL, ANGPTL4, MOXD1, TRIP13, SPC25, GPR65, FASN, ACP3, GZMB, EFHD1, FAS, TOP2A, INA, AIM2, TIFAB, SFT2D2, DEFB103B, CYP2J2, CENPA, ACVR1C, IL4R, WDR72, BUB1B, SACK1A, FOXM1, FADS1, CFB, CXCL8, ELOVL3, MUC7, CD274, C21orf91, LCN2, NETO2, SPRR1A, HMMR, CLEC7A, FAR2, CCNB1, GALNT6, PTPN7, CCL17, S100A8, COL4A4, SLAMF1, CCL26, ISG15, CEMIP, TLCD4, LPL, HCK, HAL, C14orf180, CCNE1, ADRB1, IL36RN, ACADL, MKI67, TFEC, CDH3, CDK5R1, VTCN1, HPSE, IL37, COPG2, SYT17, SLC26A9, LMOD1, CASQ2, NALCN, PPP1R1A, NUP50, NCAPG, PTX3, RGS20, SLFN5, BATF3, DCAF8, MSMB, SERPINB3, SCGB2B2, LAMP3, BUB1, POC1A, SH3BGRL2, MACROD2, RERGL, IL12RB2, AR, FLVCR2, KRT6A, CHRM3, LGALS2, PRB1, PI15, KRT16, CD6, SASH3, CCNB2, SYNE1, CD1B, C5orf46, ADAM8, GSTM5, OAS2, CTSC, APELA, MX1, GPIHBP1, SPTLC2, CDKN3, GPR171, IL2RG, UBD, ANGPTL7, CCNA2, SHISAL1, VSNL1, LCP2, SLC5A1, DSC2, AREG, AQP5, TGM3, F12, EDAR, MYEOV, SCGB2A1, CXCL1, CCL18, CIDEC, GPAM, UBE2T, YBX2, LCE3D, PON3, MMP12, LTF, BPY2, SEMA3E, ELL2, MMP3, FOSL1, ASPM, MMP19, CCL19, NR3C2, SHROOM3, KLK13, ATP1A2, GPRASP1, IL23A, CEACAM6, WIF1, DEPDC1B, AQP7, SYNCRIP, KRT79, FOLR1, CIDEA, ATP6V0A4, MOGAT1, UBA6, WNT5A, SLC14A1, PHF19, SPRR1B, GPRC5A, TYMP, HSPB7, SHOC1, CEP55, IL13RA2, THAP2, TF, CDCA3, SH3TC1, NR4A3, TBC1D10C, ADH1B, TK1, KLK9, IFI27, KRT19, DPP4, GTSE1, MAP6, CKMT2, PARVG, IRF7, MND1, GAL, PRKCQ, TSPAN8, KIF18B, SELE, SPRR2D, WWTR1, ID4, CUX2, PRSS27, GPSM3, PRKAA2, CD48, PIK3CG, TIMP4, RTP4, FOXC1, FAM124B, CCR7, SYN2, PML, AURKA, PLIN1, IGFL1, ESRRG, EPSTI1, TNFRSF12A, KIF2C, PKP1, SHANK2, DSG3, FOSB, SCGB1D2, TIMP3, EPOP, MUC20, FABP7, ABHD12B, DCTN5, CDC45, HAS3, SEMA3B, TIGAR, THBS1, PTAFR, MNDA, AWAT1, CA2, PHYHIP, S100A9, NEIL3, HERC6, SSPN, ECRG4, RSAD2, SMC4, FST, KIF20A, ACAP1, TMC5, SERPINB13, PI3, E2F7, ADAM19, P2RY1, NDC80, CXCL11, PRSS53, COCH, FCHSD1, PDPN, GPD1, PBK, FYB1, ZC3H12D, STAM2, APOBEC3A, XAF1, MAP4K1, ALDH1A2, NUF2, IRF1, GBP1, MMP9, TNMD, PLIN4, ACOT2, CACNB4, SLC2A1, COL6A5, ACOX2, POLQ, TNC, PLEKHA6, RIT1, KNL1, PPP2R2C, RNF128, CD69, TTK, PNPT1, RALGPS2, PLAU, GPC4, RRM2, CKAP2L, OAS1, C1QTNF7, CYP27B1, CD300LG, CXADR, GNA15, KCNIP2, MCOLN2, CALB2, HJURP, PPP1R1B, ITGAL, KLRG2, MXD1, HS3ST3A1, VMP1, CENPE, MYBPC1, FA2H, DGAT2, PDK3, ELAPOR1, LMNB2, CDT1, C12orf56, PPARG, CYP4F8, KRT6B, ISG20, IVL, SGK2, IL12RB1, OBP2B, CCL22, STAT1, UGT1A9
Column: 12920_2015_133_MOESM7_ESM.xlsx-Sheet1-Unnamed_2
Caption: Applying the meta-analysis approach to 4 studies and 9**7**  ALL MADAD DEGs (FCH ≥ 2, FDR ≤ 0.05). (XLSX 171 kb)

Genes (19): OASL, VMP1, CH25H, SERPINB13, BMAL2, MPZL2, IL4R, NR4A3, TMPRSS4, FOSL1, DEFB4A, AKR1B10, CLEC7A, ASPM, PHF19, TTC39A, C21orf91, ZBED2, BUB1
Column: 12920_2015_133_MOESM5_ESM.xlsx-consensus_all_csv-Unnamed_2
Caption: in Fig. 1a represents the overlap of DEGs identified by the individual studies, including 2**5**  Consensus of re-analyized included datasets (by Probes). (XLSX 60 kb)

Genes (7): IL36G, FA2H, CCL8, IL37, AQP5, FAR2, LCP2
Column: 12920_2015_133_MOESM2_ESM.xlsx-Sheet1-Table_E9_Primer_IDs_for_RT-PCR_analysis
Caption: were designed for RT-PCR as previously described (see Additional file 1 and Additional file **2**)  Primer IDs for RT-PCR analysis. (XLSX 37 kb)

Genes (19): SCGB1D2, COXFA4L3, AKR1B10, IGFL1, OASL, SERPINB3, MUC7, PLIN1, SELE, SCGB2A1, NUF2, S100A9, HSPB7, HSD11B1, MMP3, WIF1, MS4A14, CIDEC, BTC
Column: 12920_2015_133_MOESM18_ESM.xlsx-Sheet1-Unnamed_1; 12920_2015_Article_133.nxml--SYMBOL
Caption: defined by the 19 genes signature identified by the MTGDR classifier (see Additional file **18**)  MTGDR results. (XLSX 9 kb)

Genes (71): PPP1R1B, TIMP3, HAL, UBD, AKR1B10, FASN, SLC2A1, IRF7, ALDH1A2, PIK3CG, TYMP, CCNA2, CCL2, MAPT, CEMIP, IL36G, CDC20, ACP3, MOGAT1, SMOX, THBS1, OAS1, AMD1, IL7R, RSAD2, CD28, CDK1, CCNE1, KYNU, PPARG, APOBEC3B, CYP4F8, CKMT2, S100A7, PPP2R2C, SOCS3, SELL, SEMA3E, DIAPH3, ACOT2, GZMB, CFB, CES1, GPD1, GZMA, ADRB1, FPR3, LCK, TLN2, MGST1, RRM2, UGT1A6, F12, GYG2, HSPB7, PLCB4, CXCL10, CDC45, PTPRC, STAT1, CD1B, FADS2, PARP9, HMGCS2, IL2RG, SNCA, CXCL8, GPAM, PRKCQ, SPTLC2, CD48
Column: 12920_2015_133_MOESM8_ESM.xlsx-Sheet1-Unnamed_6
Caption: of ingenuity canonical pathways (IPA) and of previously published immune and barrier gene-sets [12, 4**8**]  MADAD – Ingenuity Pathway Analysis. (XLSX 33 kb)

Genes (83): PRKCQ, CCNE1, TIMP3, PLCB4, BTC, PARP9, GPAM, LMNB2, ADAM10, CCL2, MXD1, CCNB2, FPR3, PTPRC, GK, F12, PRKAA2, CD3D, SELE, GSTM5, LCN2, UGT1A6, CYP2J2, COPG2, STAT1, FOSB, TYMP, JAK3, LEP, SLC2A1, TIMP4, THBD, AR, PNPLA3, SELL, PPP2R2C, MMP3, IL36G, TOP2A, CYP27B1, SMOX, TF, CD28, CCL5, CXCL1, CXCL11, TLN2, SCO2, GZMB, CCNB1, CXCL10, FADS1, CDK5R1, FASN, ALDH1A2, SOCS3, ITGAL, GNA15, PTX3, P2RY2, IL2RG, MX1, BLM, WNT5A, CXCL8, CDK1, CCNA2, MMP9, CDT1, UBD, PPARG, UGT1A1, ADH1B, IL37, IL4R, LPL, MAPT, PIK3CG, MAP4K1, ADRB1, PIK3R5, LCK, IRF1
Column: 12920_2015_133_MOESM8_ESM.xlsx-Sheet1-Unnamed_7
Caption: of ingenuity canonical pathways (IPA) and of previously published immune and barrier gene-sets [12, 4**8**]  MADAD – Ingenuity Pathway Analysis. (XLSX 33 kb)

Genes (84): PML, PTPN7, LCN2, FGF1, LCK, MMP3, CDK1, GNA15, DGAT2, CXCL11, CYP2J2, SELE, IL2RG, FAS, THBS1, WIF1, CCL5, CCL13, MMP1, PLCB4, PIK3R5, ADH1B, MMP9, HCK, PRKAA2, IL12RB1, SOCS3, TTK, BTC, IQGAP3, JAK3, CCNB2, RELB, CXCL1, LEP, NOD2, PPP2R2C, CCL17, BCL2A1, SLAMF1, CXCL8, S100A9, CD3D, PPP1R1B, CD28, IL36RN, CCNB1, ITGAL, BIRC5, LYN, BLM, PIK3CG, TF, ACOX2, IRF1, GZMB, AQP7, MGST1, IL18RAP, IL36G, DIAPH3, CCNE1, STAT1, CCL2, TLN2, RORC, ACVR1C, SMOX, PRKCQ, PGF, TIMP4, GSTM5, IL4R, PLIN1, HMMR, PLAUR, ACADL, PNPLA3, MAPT, CHEK1, ALDH1A2, ADRB1, APOBEC3A, ISG15
Column: 12920_2015_133_MOESM8_ESM.xlsx-Sheet1-Unnamed_8
Caption: of ingenuity canonical pathways (IPA) and of previously published immune and barrier gene-sets [12, 4**8**]  MADAD – Ingenuity Pathway Analysis. (XLSX 33 kb)

Genes (75): ADAM10, MXD1, FAS, JAK3, CXADR, TRAT1, CYP2J2, PPARGC1A, MMP12, GZMB, PPP1R1B, HCK, TK1, ALDH1A2, PLCB4, FASN, UGT1A1, CDK5R1, AQP5, IL12RB1, IL4R, MMP9, CDK1, PPP2R2C, PIK3CG, PRKCQ, GNA15, SELE, SERPINA1, HBEGF, PGF, ADH1B, STAT1, PPP1R1A, IRF1, S100A8, PLAU, CCL22, MAPT, FMO5, IL2RG, LCK, ALDH1L1, UGT1A6, CLEC7A, CXCL1, RELB, ADAM8, TF, MMP3, IL37, PTPRC, CCL17, TTK, GPD1, CCL2, PTPN7, IL36G, BLM, ERBB4, CCNB1, SLC2A1, TG, WNT5A, PIK3R5, FRZB, IL36RN, ITGAL, AURKA, ITK, CCL5, LTB, ITGAX, LPL, CCNB2
Column: 12920_2015_133_MOESM8_ESM.xlsx-Sheet1-Unnamed_9
Caption: of ingenuity canonical pathways (IPA) and of previously published immune and barrier gene-sets [12, 4**8**]  MADAD – Ingenuity Pathway Analysis. (XLSX 33 kb)

Genes (62): IL23A, PML, PPP2R2C, HMMR, LPL, AREG, CCNB1, MMP3, HBEGF, MMP12, RASGRP1, CXCL1, KCNJ15, PRKAA2, NR3C2, LTB, PIK3CG, IQGAP3, CHEK1, IL37, HSPB7, PPP1R1A, ID4, PRKCQ, RELB, ITGAX, JAK3, PGF, TF, CCL22, CDH3, WNT5A, MMP9, CD69, MAP4K1, CCL26, STAT1, SEMA3B, GK, SERPINA1, MYH11, UGT1A1, FAS, ITGAL, CCNE1, PLAU, IL36RN, PPP1R1B, SOCS3, SELPLG, PIK3R5, IL2RG, CD3D, OAS1, ICOS, LYN, FMO5, FABP4, KLRB1, CDK1, CCL5, HCK
Column: 12920_2015_133_MOESM8_ESM.xlsx-Sheet1-Unnamed_10
Caption: of ingenuity canonical pathways (IPA) and of previously published immune and barrier gene-sets [12, 4**8**]  MADAD – Ingenuity Pathway Analysis. (XLSX 33 kb)

Genes (65): FOLR1, PARP9, IL37, LCP2, HBEGF, MMP3, WNT5A, GNA15, PIK3CG, MYH11, PPP1R1A, TNFRSF12A, IL18RAP, FAS, IL36RN, ITGAX, MMP1, CDK1, LTB, JAK3, CDK5R1, IQGAP3, SNCA, MAPT, RELB, SERPINA1, FGF1, HCK, IL12RB2, CCL13, PIK3R5, THRSP, CCL2, ITGAL, THBD, PPARGC1A, FASN, NR3C2, PGF, IRF7, STAT1, LYN, ADIPOQ, BCL2A1, MMP12, CCL5, PLCB4, PRKCQ, CD3D, HMGCS2, FOSL1, PTPN7, APOBEC3A, TIGAR, MMP9, GSTM5, CCNB1, FMO5, RASGRP1, HSPB7, ZBTB16, CXCL1, CHEK1, S100A8, PPP2R2C
Column: 12920_2015_133_MOESM8_ESM.xlsx-Sheet1-Unnamed_11
Caption: of ingenuity canonical pathways (IPA) and of previously published immune and barrier gene-sets [12, 4**8**]  MADAD – Ingenuity Pathway Analysis. (XLSX 33 kb)

Genes (51): CFB, NOD2, S100A8, AREG, FASN, SERPINA1, LYN, IRF1, CXCL1, CXCL10, FRZB, SELPLG, PNPLA3, PRKAA2, RASGRP1, PIK3CG, FAS, AR, GNA15, CYP27B1, PGF, FGF1, PLAUR, PPARGC1A, P2RY1, LCP2, STAT1, BCL2A1, MAP4K1, CCNB1, PML, CD3D, HS3ST3A1, CDK1, IL37, IL36RN, ITGAL, UGT1A1, PIK3R5, MMP1, FPR1, NAPG, CHRM3, FYB1, IL36G, HSPB6, JAK3, IL18RAP, PPP1R1B, ALDH1A2, HSPB7
Column: 12920_2015_133_MOESM8_ESM.xlsx-Sheet1-Unnamed_12
Caption: of ingenuity canonical pathways (IPA) and of previously published immune and barrier gene-sets [12, 4**8**]  MADAD – Ingenuity Pathway Analysis. (XLSX 33 kb)

Genes (43): PIK3R5, MMP19, HS3ST3A1, IL18RAP, PPARGC1A, PPP1R1A, MMP9, CXCL1, CD3D, SNCA, THBD, FGF1, STAT1, CCR7, PIK3CG, IL23A, LPL, FAS, SERPINA1, JAK3, IL36G, PLAUR, HSPB7, PLAU, BIRC5, CTLA4, RORC, PGF, ADIPOQ, LYN, ACVR1C, LRP8, LCP2, CCL2, IL12RB2, PRKCQ, FPR1, ICOS, AURKA, COL6A6, IL37, TIMP4, CD1B
Column: 12920_2015_133_MOESM8_ESM.xlsx-Sheet1-Unnamed_13
Caption: of ingenuity canonical pathways (IPA) and of previously published immune and barrier gene-sets [12, 4**8**]  MADAD – Ingenuity Pathway Analysis. (XLSX 33 kb)

Genes (31): ITGAL, LTB, WNT5A, RBP4, CD3D, ALDH1L1, MMP19, TRAT1, HBEGF, IL36RN, ADAM19, PON3, CTLA4, MMP9, CDK5R1, PGF, IL18RAP, JAK3, IL36G, PIK3R5, LCP2, FAS, LYN, OAS2, CCL13, PRKAA2, LPL, IL37, ARHGAP9, STAT1, PIK3CG
Column: 12920_2015_133_MOESM8_ESM.xlsx-Sheet1-Unnamed_14
Caption: of ingenuity canonical pathways (IPA) and of previously published immune and barrier gene-sets [12, 4**8**]  MADAD – Ingenuity Pathway Analysis. (XLSX 33 kb)

Genes (29): CXCL1, IL23A, FAS, CDK5R1, IL37, CTLA4, PGF, CCL8, CLDN8, ADAM10, PIK3CG, PPP2R2C, IL18RAP, CD3D, LCP2, IRF1, SERPINA1, CES1, IL36RN, PIK3R5, JAK3, ADIPOQ, MMP1, PRKAA2, PPARGC1A, ITGAX, ALDH1L1, CHEK1, RBP4
Column: 12920_2015_133_MOESM8_ESM.xlsx-Sheet1-Unnamed_15
Caption: of ingenuity canonical pathways (IPA) and of previously published immune and barrier gene-sets [12, 4**8**]  MADAD – Ingenuity Pathway Analysis. (XLSX 33 kb)

Genes (22): LCP2, PIK3R5, ITK, ADAM23, FAS, MMP1, RBP4, IRF1, NR3C2, ACVR1C, PGF, CCL5, WNT5A, S100A8, RASGRP1, CD3D, SMOX, FGF1, IL23A, CCL2, CFTR, CHEK1
Column: 12920_2015_133_MOESM8_ESM.xlsx-Sheet1-Unnamed_16
Caption: of ingenuity canonical pathways (IPA) and of previously published immune and barrier gene-sets [12, 4**8**]  MADAD – Ingenuity Pathway Analysis. (XLSX 33 kb)

Genes (16): PLAU, IL18RAP, RBP4, STAT1, WNT5A, LCP2, XCL2, PIK3CG, PPARGC1A, IL36RN, SEMA3B, ITK, PON3, PNPLA3, CCL2, CCL5
Column: 12920_2015_133_MOESM8_ESM.xlsx-Sheet1-Unnamed_17
Caption: of ingenuity canonical pathways (IPA) and of previously published immune and barrier gene-sets [12, 4**8**]  MADAD – Ingenuity Pathway Analysis. (XLSX 33 kb)

Genes (14): MMP12, CCR7, IL18RAP, SHANK2, ALDH1A2, SERPINA1, OAS3, MMP9, CXCL1, MMP19, PGF, ITK, COL4A4, STAT1
Column: 12920_2015_133_MOESM8_ESM.xlsx-Sheet1-Unnamed_18
Caption: of ingenuity canonical pathways (IPA) and of previously published immune and barrier gene-sets [12, 4**8**]  MADAD – Ingenuity Pathway Analysis. (XLSX 33 kb)

Genes (8): PPP2R2C, RBP4, COL6A5, XCL1, MMP9, JAK3, IL36G, FABP4
Column: 12920_2015_133_MOESM8_ESM.xlsx-Sheet1-Unnamed_19
Caption: of ingenuity canonical pathways (IPA) and of previously published immune and barrier gene-sets [12, 4**8**]  MADAD – Ingenuity Pathway Analysis. (XLSX 33 kb)

Genes (6): MMP12, WNT5A, STAT1, PLCB4, MMP1, FABP7
Column: 12920_2015_133_MOESM8_ESM.xlsx-Sheet1-Unnamed_20
Caption: of ingenuity canonical pathways (IPA) and of previously published immune and barrier gene-sets [12, 4**8**]  MADAD – Ingenuity Pathway Analysis. (XLSX 33 kb)

Genes (6): RBP4, PPARGC1A, MMP1, MMP19, WIF1, CCR7
Column: 12920_2015_133_MOESM8_ESM.xlsx-Sheet1-Unnamed_21
Caption: of ingenuity canonical pathways (IPA) and of previously published immune and barrier gene-sets [12, 4**8**]  MADAD – Ingenuity Pathway Analysis. (XLSX 33 kb)

Genes (7): CES1, SPTLC2, FASN, FA2H, FAR2, ELOVL3, LPL
Column: 12920_2015_133_MOESM15_ESM.xlsx-Sheet1-Table_E10_Adjusted_P-values_for_the_significance_indicators_in_Figure_2B
Caption: and the sub-comparisons of C1 vs Lipid and C2 vs Lipid (see Additional file **15**)  Adjusted P-values for the significance indicators in Figure 2B. (XLSX 8 kb)

Genes (83): FA2H, CYP4F8, FADS1, GPRC5A, SLC13A2, ZNF471, IL36RN, MUC7, PM20D1, ZC3H12D, MEGF10, DCANP1, FPR3, IL23A, MAP4K1, HAO2, COL6A6, CD48, PTX3, TGM3, RELB, SEMA3B, AQP5, SELPLG, CYP2J2, KRT19, XCL2, ANGPTL7, SPRR1B, PNPLA3, KLRK1, MOGAT1, CXADR, IL12RB1, FAXDC2, IL20RA, FAR2, MSMB, CUX2, FAM124B, MMP9, KRT79, AWAT1, SGK2, P2RY1, GAL, GPSM3, TRAT1, CD1E, FADS2, ABHD12B, CCL22, CD1B, CD6, NSUN7, LYN, CCL8, TMC4, SLAMF8, PON3, BPY2, HCK, ACP3, GBP1, PIK3CG, COCH, ACOX2, ELOVL3, TIFAB, ADAMDEC1, SCGB2B2, CXCL11, SASH3, IL13RA2, SHISAL1, ATP6V1B1, PSORS1C2, CCL26, COXFA4L3, CCL13, RHPN2, CCL5, MMP3
Column: 12920_2015_Article_133.nxml--Symbol
Caption: crucial. Here, we applied the classification algorithm Meta Threshold Gradient Directed Regularization (MTGDR) [41, 4**2**]  MTGDR robust classifier genes, compared to treatment response, and indication of compartmental allocation as defined by Esaki et al. [63]IGFL1OASLSELEAKR1B10MS4A14NUF2S100A9SERPINB3C15orf48MMP3MUC7HSPB7SCGB1D2BTCCIDECHSD11B1PLIN1SCGB2A1WIF1E = Epidermis, D = Dermis (Esaki et al. [63])

Paper: PMC4603338
